Paper: PMC9072828
Gene lists read by software from the paper's tables and supplementary files (Rummagene). Names were converted to human gene symbols, whatever the organism studied; row order is not kept.

Column: fncel-16-861733.nxml--Analyte
Caption: on levels of cytokines, chemokines and growth factors (Figures 8, 9 and Tables 3, **4**)  Summary of statistical comparisons for levels of cytokines, chemokines, and growth factors in the hippocampus of 15-month-old TgF344-AD and WT rats exposed to TRAP or FA for 14 monthsIL-1βIL-18IL-1ɑTNFɑIL-6IL-12 (p70)IL-17IL-7IL-2IFNɣIL-4IL-5IL-10IL-13G-CSFGM-CSFM-CSFCXCL1CCL3CCL20CCL5CCL2VEGF
Genes (16): CCL2, CCL20, CCL3, CCL5, CXCL1, IFNA1, IL10, IL13, IL17A, IL18, IL2, IL4, IL5, IL6, IL7, VEGFA
